Paper: PMC5591608 (part 1 of 2)
Source: Rummagene, which extracts columns of genes from supplementary tables. Genes are given as human symbols even where the study used another organism, and not in the table's order.

Column: Table_4.DOCX-0-GENEs_8
Caption: subunits of the same protein. These genes mapped at distant chromosomal locations (Supplementary Table **S4**)  Click here for additional data file
Genes (46): MATN2, PRKCA, DSPP, ERBB4, HCN4, MYH11, EPHA5, PALS1, FGFR2, CDH12, MYCBP2, APC, NRCAM, MEF2A, TRPC7, WNT7A, MYO18B, NRXN2, COL4A2, CDH13, LAMA3, PATJ, CACNA1D, CHAT, CHRNB2, LAMA2, NTN1, CLASP2, GRIK2, NRXN3, HEG1, DLEC1, NFASC, SOX6, FARP1, SPTB, CD72, FZD3, TRPV4, NEDD4L, CNTN4, ZFPM2, CRPPA, AKAP9, FHOD3, PDZRN3

Column: Data_Sheet_4.XLSX-DMRs_in_CGIs-Unnamed_1
Caption: Click here for additional data file
Genes (35): CNNM2, GSTCD, HTT, LTBP4, COL14A1, DOP1B, TDP2, EPPK1, ZCCHC14, SETD1A, NAA40, CRYBB3, PAQR8, COL4A1, DUX4, MRPS18B, CAVIN1, ZC3H13, CHRNB2, PRDM12, CFAP46, PCDH1, CDK14, SLC22A2, MSI2, RADIL, NAV1, CLEC16A, EXTL3, BCL6B, TDP1, FAM193A, ABCA3, CHRNB4, BRF2

Column: Data_Sheet_4.XLSX-DMRs_in_CGIs-Unnamed_6
Caption: Click here for additional data file
Genes (16): DUSP22, SEH1L, AKAP12, KDM5B, CLEC16A, CHRNB4, EPPK1, TTC9C, OLFM2, SRRD, DUX4, ZNF280C, PNPLA7, VANGL1, TMEM53, ANO8

Column: Data_Sheet_4.XLSX-DMRs_in_CGIs-Unnamed_11
Caption: Click here for additional data file
Genes (47): CHRNB4, CLEC16A, RGS12, THAP4, CAVIN1, DST, CHRNA4, BANF1, TUBGCP3, MAN2A1, RNF17, CHRNB2, FAM193A, FBH1, PI4KA, COL14A1, GRTP1, EIF1AD, COL4A1, ABCA3, PTPRN2, DNAAF5, CMIP, GRIN2B, TDP2, MRPL34, IFT122, MCOLN1, EPPK1, SLC35F3, DUSP22, ANO8, ATG4B, CDK14, BRINP1, SLC22A2, LTBP4, DUX4, KAT6A, TPK1, DYNC1H1, TMEM11, ACHE, SETD1A, GSTCD, ABCA10, BCL2L12

Column: Data_Sheet_4.XLSX-DMRs_in_genes-Unnamed_1
Caption: Click here for additional data file
Genes (1035): CEP120, USP46, TMEM135, PRUNE2, SATB1, VILL, WDPCP, FGF14, ZDHHC20, TMEM53, LAMC3, MPPED2, PPARG, DAB1, KYAT3, ERLIN1, CDS1, CDK6, JAZF1, IFT38, PPP4R1, CDCP1, CACNA1I, EVC, DENND2A, ADCY3, TMCC3, GOT1, PRKCE, TAX1BP1, DYSF, RBMS3, MTMR2, ERBB4, VWA8, PCOLCE2, GRIK3, ADCY9, POU2F2, ITGA4, GBF1, ZNF268, SPRR3, ADAMTSL1, LONP1, ITGB5, PTPRK, SYN2, CPED1, CCBE1, LYST, REEP1, CELF4, COL4A2, MAP3K13, SEMA3B, RHOBTB2, SERPINI1, PRSS16, TACR1, CEACAM19, KSR2, CDK5RAP2, PCLO, SEL1L2, CA8, ARHGAP10, NFRKB, UPF3A, CDHR3, ARHGAP35, PTGES, TRAM2, ARHGAP42, PCDHB6, BABAM2, TTC29, EPHA5, STXBP5L, APOBEC2, PITPNM3, CLASP2, SMG6, ZNF366, TRIM36, TMED8, SFI1, KCNB1, CUX2, CCDC85A, CLIP2, TACC2, KCNAB2, LOXL3, GAREM1, GRK3, MOCOS, MSI2, ZNF106, SCGN, OR10Z1, ARL15, CDC14A, CCDC91, HCN4, DNAJC1, PAX2, OR5J2, NELL1, RUBCNL, KLHL5, TMPRSS7, ME1, SNIP1, MEF2B, DRC8, FAH, P2RX1, CPQ, PDLIM5, SEMA6A, KHDRBS3, BSPRY, SHLD2, ADAMTS18, CLIC5, ARHGAP26, DDR2, LRRC74A, CACNA1C, ADAM12, MPDZ, FEZ1, SLC25A13, PSD3, MAPK14, IFITM5, DAPP1, TRPV4, RFX6, SLC22A2, ANK1, GALNT18, GFRA3, PDGFD, PGBD1, RASSF3, ZNF608, C10orf90, RYR1, UBASH3A, CLSTN2, AMOTL1, B4GALT2, USP31, LCT, ADRA1A, NCAM1, VEPH1, PTPRS, SULT2B1, EXT2, CCND3, NSRP1, IFNL1, TRIM2, CES4A, TTLL11, PAPPA, BST1, AGT, ADAMTS16, TNN, TGFA, ARAP1, TMEM38A, ST18, GPR139, PTPRG, FAM234B, GTF2E1, SEMA3E, NID1, CRIM1, TSHR, KIAA1958, GSTCD, KLHL29, ACACB, PLXND1, KIAA1549L, FBXL20, ASB18, MAPK4, SYCE2, ANK3, WSCD2, SLC38A8, DIS3L2, TGM5, SLC6A20, SLAMF7, SCG3, CYRIA, CLEC16A, ANKH, PLXNC1, DLG2, GMDS, UNC93A, SCN9A, VWA2, ARHGAP17, SDR16C5, GASK1B, CACNA1D, PODXL2, RBFOX1, PPP2R3C, LRRC52, PARD3, FRAS1, AKIRIN1, SLC2A9, PIK3CD, STAC, GRIK4, CCDC33, FETUB, GADD45GIP1, FERMT2, NHSL1, FGF2, MAP2K1, FRY, KLHDC2, KIF16B, SRA1, TNIK, DOP1B, KIAA1549, PDE5A, COL14A1, SPDYA, CHRNB4, MB, CD40, PJA2, TTC39B, TMCC1, HMCN1, HYDIN, NFKBID, FOXP2, FOXP1, NID2, KLHDC1, PBX3, DCDC2, CFAP43, LSAMP, CA1, CHAT, VPS26A, TREML1, PDE8B, XYLT1, SKAP1, TMC2, ABCB5, LGALS4, NR6A1, ZMAT4, GATB, PSMD6, USH2A, SLC16A10, STXBP5, ST3GAL4, CAPN8, GTF3C2, SORCS3, C22orf39, LPAR1, XPOT, FBLN7, PCSK2, IGSF11, ANTXR1, YTHDC2, SIRT3, CTNNBL1, SNTG1, PLD1, CSTPP1, PLCB1, OTOG, RERE, TSPYL2, PLVAP, F5, MAPK13, ASPM, TMCO6, RASGEF1B, STAT1, ABCA4, ANO10, PRIM2, ITFG2, AJAP1, TACSTD2, RECK, FSTL4, AGBL4, PDE8A, PCGF5, GPR137B, GRIN2B, MYH10, MMP16, MYLK4, MAST1, MCFD2, JADE2, CREBRF, GLRA3, B3GAT2, ANO2, SNCAIP, MDGA2, GRID1, NPAS3, ADAMTS17, NDUFAF6, FNDC3B, CYP24A1, FAT3, BRINP1, ERICH4, CFAP46, SLCO2A1, MTHFD2L, CSMD3, VAT1L, DUSP16, SUSD5, UBE2U, NTF3, PLCB2, NCKAP5, MMP24, VWA3A, MICU1, DUSP5, DCAF5, CPA6, COL24A1, DNAH3, ABHD6, SNRNP35, CRH, ADTRP, SGCD, NOS2, PCCA, EIF3H, ADCY5, MRPS15, SLC9B2, NRXN3, HSPA12A, ASTN2, TNR, ABCA12, PTGIS, CACNA2D1, DNAH17, DOK3, ANKFN1, SMIM14, DOT1L, PLEKHA1, SORT1, AKAP6, ACIN1, WHRN, GOLGA5, SLC2A12, PIP5K1B, NRXN2, UNC13A, PRPS1, ACTN3, ETV6, DST, MYO1B, GRIK2, METAP1D, HEATR5B, KLHL32, COL6A5, ODF1, SLC9A9, LGR5, CLSPN, GALNTL5, FBLN1, PRDM1, LAMA1, DNAH10, SPTLC3, ANKRD27, CDK2AP1, HIP1, MTMR4, CALN1, AADAT, LTA4H, KAZN, CTIF, IFRD1, PPFIA3, MBOAT1, TOX2, DCC, EGFLAM, CYP2B6, FOXO3, IFT54, ACP6, SYT1, RAPGEF5, GRM1, DNER, ATP8B4, ADGRB2, TGFB1, PCBD2, OTOP1, SLC22A3, PKNOX2, PPFIBP1, FSTL5, SYNJ1, TPMT, BARX2, PREP, MYH11, BLNK, SETBP1, RHOJ, BRAF, BCL2L1, PHLDB1, VIT, CRTAC1, CD28, CFTR, CNTN4, PARVG, CHODL, LDB2, FAM78B, CDH2, WDFY4, ALDOB, MRPL45, SEZ6, MEGF11, TENM2, PATL1, TCL1A, CHST11, PSME3IP1, ITGA11, HDAC9, TDRD12, LPGAT1, MAP4K1, ELF1, CSRNP3, SDK2, SPOCK1, CCDC191, MTF1, TSG101, TNRC6B, RSPO1, CDIN1, CNTN3, PLCE1, OPCML, NPTXR, ESR1, DDX4, CCDC175, CD226, PEBP4, DCHS2, RBMS2, CCDC183, MAPRE2, OXTR, MEF2A, RSPH1, KLHL7, PALLD, CELF5, MGAT5, ITGA9, FBN1, TCP11L1, TENM4, FBXW11, RABGAP1, RFX8, SCN4B, TTC3, ZNF532, JPH2, SPATS2L, ANKRD16, ANKFY1, MAST4, NOVA2, GOLGA1, SPAG17, LRRC8C, CCNH, ERICH6B, WNT7A, HHAT, PRXL2A, TDRD9, HSPA8, PHF21A, IFI44L, OSCP1, HEG1, EML6, CHD6, RASA2, ADGRB1, PDE2A, RUNX2, DLL3, ZBTB7C, MARCHF11, MYRFL, KCNMA1, ARSJ, TEAD1, PRICKLE2, KCTD3, GALNT14, MACC1, NACC1, AGAP3, ADARB1, DGKG, SLC24A2, ABTB2, STAMBP, PRKCH, MEIOSIN, CFAP74, NGF, TMEM8B, PROP1, SNX31, CACNG3, LAMA2, SLCO5A1, DGLUCY, GHR, KCNIP4, NKD2, PTPRU, FLT4, C8orf74, SERPINI2, NEK11, DOCK1, FAM162A, NTN1, COL15A1, PPP4R4, COL11A1, MATN2, MAGI1, VPS41, HNF1B, ZFPM2, TMEM132C, FBXW2, ANAPC5, TMEM217, GLRA1, RASAL2, ANKS1A, CDH13, CARS1, CPNE4, DLG4, PAQR8, MARCHF3, SPTBN1, GALNT8, NPR3, PDIK1L, MYT1, TFDP2, OTOGL, PPT2, COL22A1, VWA3B, SCN8A, MTUS2, RABGEF1, CRB1, TXNDC8, ZFHX3, KDM2B, RAP1GAP, GABRB2, SRPK2, RAPGEF2, KIF26B, NFASC, ZAP70, CNTRL, TMEM156, ZNF704, RANBP2, LARS2, MYO1D, MTMR1, ESRRG, VPS35L, CDH22, TRPM4, SLAIN1, RALGPS1, MACF1, PNPLA7, VOPP1, MEGF10, PTPRM, GPT2, HMGA2, SYNE1, RRAGD, AMMECR1L, TXNDC16, TMEM72, C5, LHFPL7, EMCN, SMG1, ZNF407, TUBE1, MFAP3L, PTPRQ, FBXO42, DCLK2, RIC3, TNFRSF21, HMCN2, PLCG2, REEP3, APBB1, CLCN3, DRC11, KIF5C, CAMKK1, CBLB, WWOX, SPEF2, HIVEP3, MARK1, SLC24A4, CLCA1, GRIA1, ADGRV1, DPP9, EPHA10, PLXNA4, NAA40, SLC1A3, GLI2, CFAP57, BRI3BP, OGDH, YEATS2, ABLIM3, RABGAP1L, WTIP, DSPP, ABCA10, HLCS, EPHA3, SLC44A3, GARNL3, TUB, NOB1, MNS1, ANKRD31, CRTC3, ERC2, CCSER1, PDE11A, LTBP4, SPAG9, PDSS2, PPP2R2B, SLC10A5, ST6GALNAC1, RARG, PFDN1, COL27A1, CDH20, AHSG, ZNF831, FLAD1, H6PD, COL6A3, HCN1, USP48, IRAK2, LHX4, AP3M2, CYP39A1, ADGRL3, CDK14, MLKL, CDH8, CELF2, LIPJ, COLGALT2, GLCCI1, MYO18B, DOCK3, COPRS, OTOP3, TTN, SEMA5A, PRKCA, CSMD2, IRF6, ANGPT1, ARHGAP45, MBP, CCDC141, ITGA8, EBPL, EYA2, SMAD5, ZDHHC2, PARP14, FBLN5, CCDC180, STK24, PLXNA2, EFCAB8, PTPRC, UBR4, DDB1, DTNBP1, LONP2, ADGRL4, ITGAL, SERPINB11, IQSEC3, SMIM17, FIRRM, TTC28, PHKB, SNX9, RELN, SLC10A7, PTPRF, EPC1, FZD3, KHDRBS2, BNC2, GABRG3, PPIP5K1, LRBA, GTF2IRD1, CADPS2, MYO16, PPP2R5E, ICOS, SLC1A2, GRAMD1B, SLIT1, CAMK1D, FBXL19, POU6F1, MARCO, MXRA5, BAIAP2L2, SVOP, ST8SIA4, RARB, ADAM22, SAMD12, CCNYL1, HSD17B14, PLS1, MYBPC2, RIMS2, FGGY, ZNF618, USP43, CFAP53, DDX24, LEF1, ANKRD50, GNG4, SYNGAP1, FBXO36, EFNA5, APMAP, CHN1, SGPL1, PLEKHH2, NEB, ATP6V1C2, KIRREL1, BCKDHB, PTPN14, ANK2, FAT1, MCC, AIPL1, COL28A1, ICA1, ABCC6, SPARC, NSUN3, SYNPR, DZIP1L, UNC5D, EFCAB6, PRKAA1, COL6A6, SCN3A, CREG1, TSPAN18, CYP2F1, TRIO, NEDD4L, CNNM2, HMGCL, CFAP100, PADI4, SYT14, ACVR1B, SH3GL2, ST8SIA6, ASXL3, ST3GAL6, ULK4, LNPK, CARNMT1, MYO5A, FRMD3, DLEC1, MTHFD1L, PTPRR, STON2, PTPN21, TEKT3, ITGB7, FHOD3, ZNF521, CHN2, ZWILCH, UCK1, RIN3, TRPC4, DNAH9, MTUS1, VRK1, KIAA1328, CRISPLD2, ITPR1, IRF2, RAB37, GRXCR1, RADIL, BICC1, FTO, PLCL2, INSRR, DNAH11, MIPOL1, CCS, CHCHD3, ERG, PCNX2, CADPS, PHACTR3, ARNT2, SMOC2, LRP5, ME3, AIG1, EXOC6B, CHRNB2, DNAAF6, FZD6, TANGO6, BNC1, COL26A1, TCF7L1, CADM1, IFT43, ZNF423, KIF6, SND1, DIAPH3, XIRP2, NALCN, PLD5, IGF2R, JMJD1C, KLK15, ATP2C2, MCAT, SMC1B, DNAAF4, WDR7, PID1, ACTR1B, QTGAL, TBCEL, PISD, STK32B, MYO1E, SLC8A2, KCNN1, HIVEP2, CNGB1, AP1AR, GUCY1A2, GLDC, SUCLA2, FLNB, FARS2, LIPC, ANXA5, RAPGEF4, DOCK4, MAP3K6, VSTM4, CNDP1, RNF144A, VIPR2, PAM, CERS6, UQCC5, TRPC7, MAP2K5, MSRA, RAB10, LRRFIP2, PRDX5, RNF217, ATP1A2, HSD11B1, FBXL13, HERC2, PLEKHA2, SIL1, MORN5, SLC35D1, ARHGAP30, DCAF6, TDP2, SATB2, SYCP2L, CTBP2, DTHD1, GABRA2, CFAP58, AGBL3, SPIDR, UNC5A, CRYBB1, CRKL, FOXN3, ELK3, MAB21L4, EYA1, SLMAP, ARB2A, LTBP1, COPG2, GABRQ, SORL1, DOK1, LY86, TIAM2, ADGRB3, PKP4, PLCXD3, EIF2AK1, SUGT1, FILIP1, DUX4, DGKE, BRINP2, CLSTN1, DSP, NMNAT2, CACNB4, SHCBP1, TNS1, CAVIN1, AHNAK, TBXAS1, AGXT2, KALRN, MYH13, PLEKHA4, GPR143, FER1L6, EPHB1, CAMK4, ANKRD33B, DTX2, PIGK

Column: Data_Sheet_4.XLSX-DMRs_in_genes-Unnamed_6
Caption: Click here for additional data file
Genes (770): GDNF, ANTXR1, CPQ, GALNT14, FSTL4, DHX30, SREK1IP1, MARCHF4, ARHGAP30, MYLK3, NIPAL2, ATP2C1, WNT2, GRIN2A, OGDHL, CDH20, DENND2A, CA6, KIF5C, RNF13, NME9, RNF121, SMOC2, ESR1, COPRS, MINDY2, NTN1, TAX1BP1, NPAS1, EFNA5, LCT, AIG1, ERICH4, YAP1, LONP1, MGAT5, COL21A1, RSBN1L, ITGAL, PER3, SPAG17, EPPK1, VDAC1, ARID1B, FHIP1A, ADAMTSL1, RFTN1, GPR137B, FAP, SUPT3H, BBS2, DKK4, DUX4, NAV1, RBMS3, HLCS, DOCK6, VPS50, JOSD2, TRDMT1, ECE2, VTI1A, TAFA1, ILDR2, PDZRN4, PLCE1, CDK6, ERGIC1, IGFL1, ADGRD1, CA1, FMNL2, ZBTB7C, TXNDC8, RYR1, JAZF1, ANO10, CCDC33, KLRG2, HS3ST4, MEF2A, FZD3, NPHS1, GPR62, APOBEC2, SLC44A3, EYA2, LDB2, SEPTIN3, GPR149, DOCK4, CNTNAP4, MNAT1, SYNGAP1, DENND5A, PLD5, TGM5, C1GALT1, STXBP6, RORA, RIMS1, GPC5, PLEKHA1, EMP2, PRKCE, MYOM2, PPM1H, PDE11A, VPS72, STXBP5L, MAGI1, TMED8, KBTBD12, PLCB4, FARP1, KCNU1, HHAT, FBXO42, NGEF, COL6A5, LRP5, DSTYK, CFTR, RIMS2, MYO16, ASTN1, UBE2U, TMEM163, EML1, ZNF280C, CSMD2, BMP5, COL12A1, ANO8, DOK6, DDB1, MPP3, RECK, ANKRD6, ZSWIM4, IGF2BP2, ARMH4, PIK3R3, POLE, PDGFD, CDC40, TRIM66, CLSPN, SPON1, TRIM69, LAMA2, ITGAE, PTCD2, NEDD4L, CSNK1D, DUSP22, PTDSS1, EDA2R, CYLD, SORBS1, NRG2, UBR2, SUSD5, CACNA2D3, SIDT1, TRPC6, MKX, TMCC1, F5, FGFR2, CACNG3, ZNF277, SUMF1, MYO1D, ABLIM1, CYP7B1, CCS, ANGEL2, SAMD4A, RGS22, IFT38, SEC24D, RAPGEF4, ACOT12, FBRS, GSAP, TMEM53, ST6GALNAC2, AATF, FOXP1, TTBK2, WASF3, BLNK, RCOR3, VEPH1, NDUFAF6, KCNQ1, DYNC1I1, EMCN, ZFHX3, SH2D4B, PLXNA2, DGKI, ITGBL1, MPPED1, GRIN2B, PITPNC1, WNK1, GABRG3, C1QTNF7, PTK2, DPYD, ATP13A5, MGMT, DPP9, LPAR1, FAM78B, CLSTN2, NPAT, WDFY4, UTRN, CHRNB4, TANC1, SOBP, C8orf74, IFNAR2, TRIM33, SMARCA2, SMAD5, TRPV4, DDX25, GLO1, ARHGAP35, TRAK1, CAPN8, GPAM, CSMD1, HIPK2, KIAA1958, ARHGEF4, PPP1R14C, COL6A6, SFMBT2, NFATC3, ABCB11, FKBP6, GAREM1, PRSS12, GTF2F2, CD83, HDAC9, SYNE1, PDLIM5, TOMM40, PDGFRA, NFASC, PCDH15, RAPGEF2, DSCAM, DISP3, LOXHD1, SNCAIP, PTPN14, SCG5, MSI2, DCC, LGI4, PLCL2, KIAA2013, GIMAP8, CAMK2D, SYT14, ANKDD1B, MROH2B, ASB4, ACTR2, SYN2, CRIM1, PTPRS, NRCAM, PRKD1, TMEM135, FBXO21, RYR3, EFCAB3, AZIN2, SPTBN4, RAB3C, SLC1A2, ANKRD16, EPHA10, SH3D19, WWP2, ADAM32, NRXN2, SIK2, HORMAD2, DLG2, MYH11, KLK15, SKOR2, TTC28, FRMD4A, COPG2, BRD4, TTPA, EYA1, CLIC5, SNX9, TTLL11, UBAC1, PLVAP, TEAD1, MAP3K13, EPHA4, AFAP1L1, MARK1, RNGTT, ATE1, PLD1, RASSF5, PATJ, SCN2A, MTF1, CTPS1, LYST, ADGRB3, STK32B, KIF6, POU6F1, KCNB1, USP31, CBLB, SUN3, DOCK5, GPR139, TACC2, FTO, DOCK2, NELL1, PCCA, HLF, CRYBB3, GALNTL6, NGF, EDC3, RALB, STK39, RGS6, TOX, KCNH1, CMSS1, SLC16A5, EXOSC7, BICC1, RHOBTB2, NPR3, GRID1, NR4A1, CELF2, SLC2A9, CDC14A, VPS51, TMEM132B, GGA3, GRIK2, MRPS25, PEX5L, PARVG, ADCY2, PARD3, MYBPC2, PDE10A, SPIDR, FGF12, ADAMTS17, RNF144A, NAV2, CSRNP3, TACSTD2, SLC2A13, LRRC32, PLPP1, HPSE, NFKBID, CBFB, TMEM38B, LRRFIP1, TCF12, COL27A1, BCL11B, CPNE4, IQGAP1, EDIL3, SRGAP3, NUGGC, PDE2A, ZMAT4, MYRFL, PIEZO2, TTYH2, GOLGA1, RCBTB2, COLGALT2, SNX29, PBX3, DHX35, CHRNA3, DRC11, SLC24A2, RAI14, ANKRD33B, TLN2, BTRC, EXOC4, GRIK3, DCTN4, NR5A2, CFAP74, MYLK4, MTR, SAMD12, WWOX, DCLK2, ELAPOR1, RARG, SND1, ASAP2, CACNA1D, ING5, LRRD1, TTLL5, VPS13B, OR10G3, NHSL1, ERC1, FOXN3, SLC22A11, TRIM9, PALS1, FCER2, CEP104, PDGFC, OR10A4, CDH7, KHDRBS3, ATP8B4, JPH2, IFT74, DNAH10, COL13A1, XRRA1, ALDOB, IFRD1, CLMP, KCNK2, PKD1L3, SLC6A20, FGD4, TRIM40, STAC, CDK14, ARHGEF33, NTRK2, ZC3H7A, DCDC2, ANO2, NEK10, MEGF9, AKAP12, PCDHA2, BAIAP2L1, MICU1, PRKCB, PDZRN3, SLMAP, ANXA5, DLGAP1, AMPD3, ARSK, ADAMTS6, OSGIN1, PLAUR, MIPOL1, NDST4, KALRN, SORL1, ADGRG5, COL22A1, SIRT3, RPRML, UGT1A1, C5, NCKAP5, GRIP2, OPCML, TPM4, SETBP1, IFITM5, PKP4, CNDP1, MEIS1, ASB18, NISCH, LCP2, TMEM72, C1orf21, UBR4, TMEM63C, OLFM2, TRPM3, SLC10A5, ULK4, NID2, WTIP, JAML, PLCXD3, VAPA, DDX10, CHAT, HIVEP3, INO80, IRF2, CFAP100, SEC14L3, MARCHF3, RABGEF1, HMCN2, MYO18B, ZNF454, FYN, UBE2E2, ADAD1, TTN, NALCN, ITGA9, ST3GAL3, UBASH3A, CYP2B6, CIITA, DNAH17, DRC1, GRIA1, DGKZ, PTPRM, ZNF106, CEP128, HHIP, TXK, ATRNL1, KYAT1, ELAVL2, SLIT3, DISC1, PRICKLE2, PGM2, ARSJ, SLC9A9, PC, ABI3BP, ZSCAN2, CAPN1, MME, ASIC4, TRIO, CLEC16A, PCLO, SEZ6, TRIM2, INPP5B, KIRREL2, TMEM38A, CFAP43, RGL1, SLIT1, RAB4A, JAK3, MSR1, MYRIP, VWA3A, NRIP3, FBN2, MGAT4C, FHOD3, MARCHF10, EYA4, TRIM11, CRB1, EML6, PPARG, OCLN, IMPG2, KCNQ5, GADL1, CDH22, SORCS3, CAMK4, CHN1, RAB3B, KANK4, WHR1, LRRC52, SVIL, TSEN2, FAM120AOS, AKAP6, TMEM144, MEGF11, ASXL3, MTMR3, NMNAT2, MALT1, DPP10, TTC3, DNAAF6, LIMCH1, STAT1, DHX8, SNX25, ACTL6B, ABCA12, IL1RAP, OSMR, RELCH, ZFPM2, RAB7B, EIPR1, GRID2, TBC1D14, KANK2, ZNF536, VWA2, NEURL1, VOPP1, FBH1, ACP4, PGM5, RALGPS1, LYN, MYH15, PROSER2, FAT3, NWD2, INPP5F, MPPED2, EEPD1, CDH26, FER, SLAIN1, MAST4, DZANK1, MAB21L4, TJP2, TNIK, STK3, AGBL5, ACMSD, CD226, PDE8B, GPC3, ASTN2, MVB12B, CEP250, FBXO40, SLC10A7, ENOX1, PPP1R9A, TMPRSS11F, PHC3, ZNF385B, ZDBF2, RABGAP1L, LRP2BP, ITPR1, TBC1D4, XPC, TMTC2, FZD6, LAMB2, SGTB, TRIM36, CALN1, TMEM183A, FCHSD2, ITIH3, PNPLA7, RBM6, DST, PTEN, HPX, OTOP1, B3GLCT, AGXT2, SACM1L, ZNF609, LHFPL7, UBP1, NUP210L, FILIP1, PRKCH, AXDND1, MNT, COL14A1, BAIAP2L2, TMEM232, ACSBG2, OSBPL10, BST1, CLCN3, PFDN1, CACNB4, LRP1B, VSTM4, SORCS2, SLCO5A1, GARNL3, PLEKHA4, USP48, GALNT18, P2RX7, EXOC2, EPHB1, ERC2, USP6NL, ZNF385D, ACVR1, MTUS1, PCSK2, TRPC7, TMEM126A, SCP2, ADAMTS8, CDH13, SPATA17, BCL2L1, DNMT3A, HSF2BP, ALK, RASGRF2, PHACTR1, DOCK10, EPSTI1, NAT10, ENTREP1, SGCD, DGKB, ANKRD29, ANK3, CRPPA, CFAP57, ATN1, PCOLCE2, DNAH9, ZCCHC7, DOK3, MEI4, DLC1, GRIP1, MBNL1, JAKMIP1, KCNN1, EGLN1, PLXDC2, DCP1B, CFAP53, NCAM1, TMC2, LCTL, RAB5A, RNF10

Column: Data_Sheet_4.XLSX-DMRs_in_genes-Unnamed_11
Caption: Click here for additional data file
Genes (1840): GBF1, CFAP65, ADGRB3, SIPA1L2, ACVR1, ATP6V1C2, ESRRG, CCN5, NFASC, TG, SLC35F3, IRF6, TMTC1, SEL1L2, TRAF3, ABCA12, FYN, EPHB3, CDK5RAP2, SLF2, NT5DC3, LTBP2, KATNAL2, CMYA5, ASIC4, MCCC2, MEIS1, JMY, HEBP2, POU2F2, NELL2, NRXN1, WWOX, ARHGAP22, UNC79, RNGTT, ABTB2, BAIAP2L1, SHC3, RUBCNL, JPH3, NEDD4L, LCP2, LRRIQ3, CLIP2, GRHL2, ABLIM1, DGKI, LMO7, STAT1, JPH1, MICAL3, LMF1, FGD5, PTPN14, CHAT, NACC1, MAP4K3, TMPRSS7, SCN3B, FBXW11, CLEC1A, SIRT3, FNTA, EGFR, EXOC6B, OLFM4, PTPN3, WSCD2, CSMD3, SOX5, ADGRD1, CLCN3, TFDP2, ARHGAP18, COL22A1, ABHD2, PNN, MRS2, F2, ACTN2, CHCHD3, EXOC3L2, KCNU1, RALB, WDFY4, EPHB1, GFRA1, DUSP16, GSAP, KAT6B, SYCP2L, DSP, GRIK3, NPNT, IRF2, KLHL32, AFDN, TTN, CDK14, SORCS3, CDH9, SLC2A12, ANO10, PYROXD2, ATG10, FBLN1, EYA3, RILPL2, CADPS, SLC16A5, OSGIN1, SLC46A2, EPB41L1, GPR149, TRAK1, COL4A2, TGFB3, HDAC9, UQCC5, RORC, ODF1, FANCM, TIAM2, SH2D4B, APP, FANK1, TRPS1, PKD2L2, FAM234B, BAZ1B, AADAT, ATE1, PNPLA7, LHX4, RNF217, CACNB2, ATP11A, COQ9, FAM184B, TTC13, ADAMTS17, OGDH, IGLON5, RANBP2, STIM2, PDGFRL, TTC29, ADGRB1, ACVR1B, RNF125, ARMH4, KCNG3, PRKD1, CDKAL1, MBNL2, ZYG11A, SLCO4C1, ARL6, SLC38A12, MCU, HMCN1, PAG1, TCTN1, SHISA6, KCNAB1, VEPH1, CHRNB4, PKNOX2, PREP, SEMA5A, PSAP, EPS15, SLC5A7, TSG101, MEOX1, PPARG, PHC3, AMMECR1L, LPAR1, COL26A1, BCAS1, KLHL14, DNAJB7, SLC6A20, MICU1, CA8, RELN, CLVS1, FAT4, DSPP, ATXN7, CAPN8, SYCE2, PDXDC1, CNTN3, TENM3, TLN2, FBXO42, CDH18, MRPL34, LHX6, ARID1B, CSRNP3, PON1, RFX8, CCS, SPIDR, CA6, C1orf94, PCSK5, SNX27, CNTNAP4, KSR2, KIF16B, UBASH3B, BRD10, SCUBE2, CTPS1, CEP104, PEBP4, DNAH9, NOD1, STK32B, P3H2, RYK, GNA12, MYO15A, HECTD3, ERICH6B, VWC2L, MFAP2, CCND3, SYNPO2, AARS1, CCDC191, LONP1, ATP2A3, GALK2, TBXAS1, GMDS, SYNJ1, CNTNAP5, MAP6, SLAMF6, GPAT2, COLGALT2, SGCD, FAM120AOS, UNC5D, MEF2C, KCNA4, ADCY8, RHBDD1, SCML4, SLC45A2, MUC20, PRDM10, LRBA, SETBP1, MYH11, TGM5, FBXW2, RAPGEF5, APBB1, SNX24, TMEM117, NOTCH2, BCAS3, OSBP, KIAA0753, SMG1, DLEC1, PCSK2, DIS3L2, DTHD1, PARVG, DEPDC1B, ZFHX4, WHRN, GK5, THSD7B, ZAP70, CHRNB2, COL6A1, FGF2, OTOA, EMCN, PUM1, MGARP, SLC9B2, MINDY2, ALPK1, OSCP1, PPP6R2, CAMKK1, BST1, DCHS2, PSD3, ADAM19, RFTN1, CORIN, CA1, ASCC1, AKT3, TMCC3, SORT1, TAGAP, NTF3, TRPV4, TRPC7, CARNMT1, CDC50A, CUX1, CACNA1A, CDCA7L, WWP2, ASAP1, COL6A3, FGFR2, PLPP1, DLGAP4, RNF185, DZANK1, DRC1, RNF157, ATP10D, MB, XPOT, VPS35L, USP24, MAPT, CST11, AMPD3, RAB10, MARK1, NPLOC4, CDH12, ADGRV1, TANGO6, CA5A, SLC24A4, THADA, GPR139, MERTK, RFX7, PLCB1, AJAP1, SUGCT, ITGAL, GDF10, SLC2A9, SEL1L3, WT1, NFATC3, EBPL, DYNC1I1, RERE, PAX2, DCSTAMP, IFT38, GABRB2, CNIH3, DAW1, SEPTIN7, COL15A1, ZNF532, SORL1, DUSP3, RXFP1, TTLL11, CYP2B6, TIGD1, FERMT2, SLC4A4, FRMD5, GASK1B, ELAVL2, GPC5, PDZRN3, GRK3, CATSPERT, CCDC32, PGBD1, RABL3, MYOM2, MTF1, MYO7A, FBH1, KRR1, PYGB, ABLIM3, KDM3B, SERPINI2, BABAM2, ERC2, INTS6, SETD1A, ANO6, ATG4D, STK24, LIPC, KMT2C, MPEG1, ALK, GNAQ, DOK3, NRXN3, CCDC85A, PRODH2, ANO4, FRY, RBM6, EDC3, CLIC5, SIDT1, PFDN1, MFAP3L, BUD13, MCTP1, TRIM36, MAN1C1, ADAMTS16, ST7L, SH3GL3, IQCH, RNF19A, LONP2, DOCK2, PPP2R5E, ABCA4, PLD1, COL4A1, ZC3H4, DAPK1, ARMC3, TMCC1, TMEM63C, LMTK3, RALGPS1, REEP3, ROR1, SKOR2, DNAH17, MYBPC2, FAM194C, PARVB, EFCAB8, TTC17, ALDOB, TDRD9, VWA2, MARCHF3, ITIH5, HMGA2, OTOG, ZNF516, PCSK6, KCNH8, SPATA17, TBX15, CAVIN1, PPP2R3A, TENM4, MRPS14, SPEF2, SNX9, RHOBTB2, SMG6, CIMIP2C, RBBP5, FAM162A, PHACTR3, SEMA3E, SDK2, MAN2A1, PID1, CMSS1, TSGA13, FBXL20, TTC39B, ADAMTS1, KCNH1, MCAT, TCF7L1, ATXN10, EFNA4, ITGA11, LGR5, UNC93A, CCDC57, RGS6, KCNQ5, CDK6, ADGRF1, SLFN14, FBLN5, BAIAP2L2, RUFY4, KIF13A, PCLO, CHL1, ODF4, DISP3, PRKCD, CFAP20DC, CIITA, ETV6, A2ML1, F5, EXT2, RAB28, RIC1, GDA, CPA5, OR10A4, HMCN2, EP400, PDCD11, PKHD1, ZDHHC2, SHLD2, ANTXR2, ENKD1, STXBP6, HTR7, PDILT, DSTYK, EIF3D, CGNL1, FILIP1, MORN5, UHRF2, FBXO36, CSPG4, MPP2, MME, PLXNC1, OPCML, DHODH, KLHL7, BICRAL, PLVAP, ACTR3B, EPHA5, MYRIP, B4GALT5, SMOC2, PPP1R16B, ZNF274, CAMK1D, NADSYN1, RAD51B, SCD5, IGSF11, KCTD1, ITPR1, EDC4, KCND3, NRIP3, RABEP2, OTUD7A, DAB2IP, CYP4F22, PRSS16, TEAD1, NEK5, MAPK13, CRPPA, OR1J4, FBXO38, CNTN2, NFKBID, NCOR2, NID2, VAT1L, ANGPT1, GFRA2, BICC1, ACTL8, NTNG1, SLC38A8, BFSP2, ADGRL3, SNAP91, PRKCA, MLEC, LRRC20, TNIK, PRKCH, SNRNP35, DKK2, CRB1, SUCLA2, MAGI1, THBS3, NSUN3, KCNIP1, RORA, LMBRD2, KCNK10, RIPOR2, SFTPA1, NELL1, TRIM69, ANO8, ABCA13, ZNF407, HYDIN, RADIL, UBASH3A, DDB1, DKK4, KHDRBS3, CLNK, KLK15, METTL24, SLC6A11, CORO1C, DIS3L, PIP4K2A, CYP39A1, RBM33, WASHC5, RAPGEF1, EYA4, SERPINI1, NPTXR, MCF2L2, ANK1, ANKH, CACNA2D3, PLA2G4D, IFT57, COL6A6, UNC13C, GCC1, UNC13B, KATNAL1, SYNE1, RAB3C, TNIP3, AIPL1, NRP2, MITF, SWAP70, DGKE, ST6GALNAC1, DST, MARCHF4, RPS26, RANBP3L, IRAK2, ARMC9, FAM168A, GDNF, FAT3, DOCK1, PGLYRP3, TBCEL, PATJ, RPH3A, ABCA10, FGGY, KIAA0586, SH3PXD2B, TMEM53, STK39, CYLD, MAP3K10, PLA2R1, PTTG1IP, C10orf67, ABCC12, VPS8, NRCAM, CPQ, ACOT7, SLC44A3, CCDC175, ARSJ, MAPKBP1, PLXNA2, KCNN2, C8orf74, POFUT3, SLC22A3, GRID1, CRTC3, MFSD6, EPPK1, CCDC33, SGTB, ADCY2, TPM1, RYR3, ANKFN1, FTSJ3, KIRREL3, ARSB, PPP4R1, RCBTB2, STRN4, MTHFD1L, IQSEC3, ETV4, ST3GAL3, TRAF3IP2, COL27A1, HPX, HECW1, GRM7, GRXCR1, ACHE, PPP1R9B, SLC12A3, TPCN2, SUPT3H, C10orf90, MTDH, SLC67A1, KAT6A, JAML, RAPGEF2, OPRM1, NCKIPSD, M1AP, SLC35D1, CHD6, NTRK2, OSBPL10, PTPRS, ACP6, HEG1, AKT2, RABGEF1, WTIP, LIMCH1, PSCA, IFT43, LRRFIP2, MDH1B, OCA2, SLC39A11, TTYH2, CYB5A, ABI1, CDIN1, TCOF1, CACNA2D2, CDH3, LGALS4, FCER2, EPHA8, NR6A1, ZFHX3, SUPT5H, ZDHHC20, SPATA16, PLCXD2, CERT1, ME1, VSTM4, MVB12B, AP1AR, IGF2BP2, MPPED1, NR5A2, RASAL2, ANK3, FAT1, SLC9A9, ZW10, RASGRF2, SVEP1, COL28A1, PHACTR1, SLC38A9, DOCK5, DGKD, UPK3A, CENPP, PLG, EXOC4, STXBP1, OR10Z1, LGI4, ARSK, ENOX1, CAPN1, WWC2, VIPR2, NCAPH, ANO2, CWC27, CNTNAP1, CACNA1C, EYA1, ANKDD1A, WNT2, ARHGAP10, DPH6, OR5P2, SEZ6, MRPS15, ANKRD33B, THBS1, SNCAIP, SULF1, PDE2A, MYO1B, PEX5L, CLIC4, PRICKLE2, SCN4B, VPS72, RBM19, CCDC91, SAMD4A, TMEM38A, BCAR3, GABRA2, PACS1, NBAS, MYRFL, MEGF10, JARID2, MRPL3, EPHB2, SRA1, TOGARAM2, GRK5, MPPED2, PPP2R2B, LARS2, BCL11B, OXTR, SEMA6A, TRIO, GRIN2A, FHIP1A, LCT, SCAMP1, AMBRA1, CLPB, SLC5A10, SOX6, CBR4, CCDC81, AGBL1, SLMAP, NFKBIZ, AMIGO2, BLMH, PAF1, SHOC1, AIG1, PCOLCE2, UNC13A, WDR7, ZNF106, PAPPA, RAPGEF4, CLASP1, SPON1, FBN1, MMP24, PNISR, ESRRB, PATZ1, RANBP10, MGAT4C, GDAP2, RAB7B, RNF121, KIF5C, ATAD2B, ZNF618, LNPEP, VWA5B1, SLIT2, ARL15, WDR70, S1PR2, DCLK2, KIF26B, LDLRAD4, PITPNM3, FNDC1, VPS51, SLC2A13, SMIM14, CEP164, PIGK, PDSS1, FRMD4A, MYH10, CLCN1, CSMD2, ABAT, ARFIP1, SUN3, MYO9A, LHFPL4, CHIC2, ALX4, MYO18B, VWF, CUX2, KLF12, CP, FBRS, GAREM1, DCP1B, MTUS1, ST18, SCGN, C2CD5, XPNPEP1, RASSF3, NCKAP5, DPEP1, ITGA4, RIMS2, EGFLAM, RCOR3, CREB3L2, KIAA1958, DGKA, ATP1A2, PHF21A, KCNG4, SPTLC3, WFS1, LRRC8C, SPTBN1, UBE2QL1, DUSP22, RNF216, CAMSAP2, DAB1, PSME3IP1, ADAM23, SNRK, MYO16, EPC2, FARS2, ANTXR1, GTF2E1, BRINP2, ERBB4, CFDP1, FER1L5, DISC1, DLG4, COL14A1, CYRIA, VCPIP1, SLC10A5, ACAD11, TSHR, ZBTB7C, RSU1, ARHGAP17, BRINP1, AFAP1L2, PLOD1, AMOTL1, ULK4, TNFSF15, INPP4B, PPIP5K1, NBEA, SGSM1, TACR1, HLF, GNA15, CACNB4, UBAP1L, INPP4A, DGKG, NGF, JADE2, CABP1, PTGIS, VWA3B, DNAH11, LHX5, KIAA1549L, RNF144B, B3GAT2, RNF130, ANK2, CTNNBL1, SLC12A9, LNPK, MIB1, USP6NL, VTI1A, CCSER1, PECAM1, NPHS1, TRPM4, PALS1, TPMT, LRRC74A, C2CD4D, PKP4, KIF6, DPP4, FER1L6, CDH13, GCNT2, TRIM3, PROM1, EDIL3, CRTAC1, SLIT1, STARD9, SLC35F2, ZFPM2, DGKH, SORCS1, CSTPP1, RABGAP1, CDH22, ERGIC1, PRKACB, MAP3K3, SPMIP2, NFRKB, DDX25, STIM1, BACE2, PRXL2A, CCDC60, NTAQ1, PLA2G12A, C1orf54, HMG20A, TTLL7, VOPP1, COL4A4, MACF1, DYNC1H1, MEF2A, EML6, LCLAT1, PAM, DOCK6, ARHGAP12, MAP3K11, ARMC2, HEXA, ZC3HAV1, RALGAPA2, ERICH3, RILPL1, JPH2, PJA2, ZNF18, NRXN2, KCNQ1, STAC, MACROH2A2, TMEM217, TTC7A, CRNKL1, CNDP1, KLHDC1, ZCCHC7, DNER, DOT1L, AHSG, LTBP1, GPR158, FBXL13, TSPAN18, SGPL1, MYCBP2, ITGBL1, MTHFD2L, PLCXD3, RGL1, HABP4, CHD7, CHN2, KIAA1217, SERINC3, MRPL45, NCOA7, C5, IFI44L, ZNF608, ZSWIM4, CLCA1, TMEM11, FGF12, HCN4, NAA40, RECK, COPRS, CCNYL1, SEC14L6, ADIPOR2, PTPRD, EHMT1, SKAP1, PHLDB1, SCAF8, DLGAP1, SYNE2, XRCC2, HNF4A, TNR, FLT1, DHRSX, TMPRSS15, ASCC2, OXCT1, AGXT2, COPS8, KIAA1328, MLIP, B3GLCT, POPDC3, PLEKHG1, SLAIN1, RBFOX1, DGKZ, TANC1, RIC3, LYST, ZNF79, AKAP9, ARHGAP24, STAB2, IPMK, EFHB, VPS50, BLNK, FMNL2, SMC1B, CYP2F1, ERG, PCNX2, SYNJ2, CACNG3, TRERF1, WNT6, MTHFSD, ZZEF1, NOTCH3, MAP2K1, ICOS, ZMYND12, IKZF3, LRTM3, PPP6R3, MARK3, CLSTN2, MMP16, EFCAB11, USP46, ATP2A2, SNX31, PARD6G, CDYL2, PITPNC1, XDH, CD109, EVA1C, AAK1, PHC2, ADCY6, UBE2E2, TMEM8B, CFAP69, CACNA1I, ADAMTSL1, NKAIN3, CADM1, GRIA1, LCORL, DYSF, PDIK1L, SPTB, CDKL2, RBM18, GPAM, EDAR, FNDC3A, GABBR2, TTLL5, CLEC16A, SLC30A6, TMC2, NCAM1, CNTFR, AKIRIN1, GRIK4, CD40, MYH8, RGS12, PREX1, SLC1A2, FBXL17, DCAF6, SLC22A8, DBNL, PLS1, MEIOSIN, MIPOL1, SP100, EXD1, NLK, CLASP2, CFAP61, PRKCB, MGMT, DLC1, ITGA9, ADAD1, SFI1, IFRD1, FARP1, SOBP, PRKG1, GGA3, GALNT8, EPB41L5, CRIM1, SEC24D, FAM78B, CDH7, SLC22A7, CRACD, TNN, SCN5A, CDC14A, PTPN21, SLC13A2, PHTF1, LPGAT1, KCMF1, AGT, ACIN1, PARD3, HHAT, MAPK14, NTN1, GRIN2B, PLET1, SEMA4B, ACTL6B, EMSY, COPG2, SPCS3, PMPCA, SCUBE1, CCDC180, WNT11, MOCOS, NCOR1, FGF14, GSTCD, OLFML2B, HELZ, UBE2R2, ABCA3, UGGT2, RSPO1, LOXL3, ZNF704, KAZN, RNF13, SUGT1, FAM171A1, E2F7, DTNBP1, CPNE1, NEDD1, AP2A1, CFTR, BRI3BP, RBM28, CYLC2, ZWILCH, CTIF, SLC25A26, DNAAF5, CES4A, GATB, SAE1, FHOD3, ROS1, LRRC36, SUMF1, TMC3, IGF2R, NFIB, XXYLT1, PPM1H, LRP2BP, CAMK2D, MARCHF11, EBF2, TAFA2, CFAP53, KHDRBS2, FER, GLDC, COL24A1, DNAJC11, ADCY3, CALN1, VPS13B, DIAPH1, PTPRF, PDZD2, CIC, TDRD12, WFDC13, SYT14, CCBE1, PMS2, MXD1, ALDH1L2, PTPRC, OR51G2, ERICH4, ME3, MSI2, AKAP12, ATP8A2, EPN3, ITGA8, RAB3GAP2, CYP7B1, CMIP, UTP11, MAGI2, GYG1, DSCAM, TIAM1, LTBP4, QTGAL, SLC24A3, STXBP5L, PDE11A, SLC8A3, SNX16, MALT1, SYN3, GRM4, ANGEL2, HIVEP2, FSTL5, DNAAF4, KCNJ6, TBX5, VDAC1, ZBTB46, MRRF, DHX8, TRAM2, LDB3, MSR1, ARHGAP45, GLRA1, ABCA6, ELK3, PAX5, ITSN1, CDH8, RBM26, SFMBT2, UBE3D, PARD6B, POLR3E, OBSCN, CADPS2, CDH5, SLC14A2, TMEM156, MTARC1, TNS1, NWD2, CIZ1, PRPF8, KIAA1614, LAMA3, NCAPD2, TUT4, MARCHF1, TMEM63B, TRAF5, ZNF507, DDO, RARG, DMBT1, CYTL1, TMEM63A, LHFPL2, CDH20, STMN4, IL23R, BCL2L1, PARM1, FLG2, SENP2, PLCG2, RAB25, GLIS1, NEK11, GAS7, ADGRG5, NOXRED1, NRG2, MEGF11, CAMKK2, MCHR1, N4BP2L1, PDLIM5, SLAMF1, TET3, NDUFAF6, TENM2, RASSF6, NT5DC1, SLC25A28, PLPP4, GTF2F2, CREBRF, NPRL3, TNRC6B, TTC28, CD226, IFITM5, GPR12, PIEZO2, RNF214, BTNL9, SMIM17, DYM, CCAR1, CACNA2D1, ARHGAP42, FRAS1, ASTN2, WNT7A, PLEKHA1, SPOCK1, LY86, DPF1, SNED1, SCAPER, SLC25A38, GNB4, CUL2, SORCS2, EHBP1, NEK10, ZFYVE26, LRRFIP1, FEZ1, ST3GAL6, MORC2, FBN2, VPS41, EVC, GARNL3, SAMD12, BNC2, CPED1, WDR26, SLC38A1, TRIOBP, KLHL20, SYT1, ARHGAP30, PTCHD4, FBN3, RAPSN, RNF144A, TSPYL2, ARB2A, TRPC4, MRPL42, SLC16A10, CFAP58, VPS13A, SLC6A17, MCCC1, PRKAR2A, SNTG1, KDM2B, CLVS2, TTF2, NOVA2, CNNM2, RFX6, BTBD1, GFRA3, PLA2G4A, PEDS1-UBE2V1, ABCB5, AHCYL2, MAST4, PLEKHA2, DISP1, YBX1, SEMA3D, CEACAM19, NPY1R, B4GALT1, CCKBR, TBL1XR1, PODXL2, PPT2, NARS1, CYP24A1, CRH, PLXDC2, GOLGA1, EXOC1, MFAP1, BACH2, AGPAT4, CPNE4, CD302, CD72, SIL1, SVOP, S100PBP, GALNT14, SATB2, ATG7, ZNF462, ADCY1, ACTR5, UBR4, MYLK4, ICA1, ZNF385D, SYNDIG1, EPS15L1, SLC49A4, PLEKHA4, KYAT1, RAPGEF3, ABCA9, MOV10, TRPM6, SLC25A13, PTDSS1, DUX4, FXR1, RARB, PIK3C2G, FBLN7, SV2B, LAMC3, VDR, SUSD5, PIWIL4, DNTT, ADAMTSL3, CNTN4, PRUNE2, GABRG3, SYNM, CFAP74, SEPTIN4, NPC1, AXIN1, HERC1, GADL1, KDM4A, MYO1E, TGFB1, RBMS2, SCN8A, OXR1, TARS3, SHCBP1L, TUBGCP3, FOXP2, SPARC, HIP1, DNAAF6, MEI4, HYKK, SPAG17, DHX57, NFIA, ADGRL4, RBMS3, ARHGAP21, SIK3, FZD6, SYTL3, RASGEF1B, DRC11, TMEM255B, PTPRQ, CAMK4, PPFIBP1, MPHOSPH9, EYA2, DCAF1, CDH1, ZNF385B, IGF1, ZNF746, NAV1, CPEB4, ACMSD, FGD6, PHF14, JAZF1, CALHM4, SPTBN2, ATRNL1, CHN1, RASSF8, MGAT5, MATN2, UBP1, TCF12, DOK6, KDM5B, FOXP1, ZSWIM9, KCNMA1, ARHGEF26, DCTN4, PREB, LIPJ, STS, EPHA3, NUP210L, INSRR, RSPH1, RAB44, TXNDC16, DDX4, EEPD1, CEP85L, ASB4, GRK4, VCAN, B4GALT6, KCNN1, REEP4, MOK, PRKAA2, UBAC2, TREML1, SKAP2, PSTPIP2, MANSC4, NPAS2, MAP3K6, PBX3, INPP5D, STXBP5, NCF2, TBC1D8, EIF2B3, ITGA6, FETUB, ANKRD6, PARD3B, HCN1, KLHL5, TMEM132B, URGCP, CEP250, PIGG, FZD3, ZPBP, CCNH, MYO1D, HIRA, PREX2, SHISA5, PRRX1, PDE10A, GRAMD1B, NAALADL2, CLSPN, TRIM2, DCDC2, NDST4, IFNL1, FOXN3, ARMH3, KLHL1, CHMP6, CTBP2, GRIP2, EPHA10, ACVR2B, HHIP, GRM1, DAPP1, NEURL1, FRRS1L, PLCB4, DOCK9, HERC3, FAM193B, TMEM232, DCC, SDR16C5, SLC28A2, AP1M2, XYLT1, PGM5, USP48, UBE2U, FBXO21, NUBP1, ANXA3, GABRR3, DOCK4, HEATR5B, MLKL, ACTR2, KLHL29, SIK2, COA8, PPARGC1A, TGFBR2, VPS37B, TMEM135, UPF2, CPT2, TOX2, GPR137B, PALLD, DLG2, HIPK2, ADAMTS14, PHLPP1, SRGAP3, NEB, ZDBF2, HSPA12A, USP31, SHANK1, RUNX2, TUB, PSMD6, PAPLN, FLNB, ASTN1, SERPINA5, FNDC3B, HIVEP3, CNTRL, PPARGC1B, GRTP1, PEX14, FTO, C22orf39, LSAMP, CACNA1D, CEP120, ADGRB2, ETHE1, TASP1, NOS1, TLL2, RYR1, NAV2, APLP2, OTOGL, THSD7A, LOXL2, RNF10, CFAP57, GRID2, ZC3H12C, FKBP6, SYNGAP1, KIAA0319, ARFGEF3, CELF5, NIPAL2, KCNB1, LAMA1, AKAP6, SLC22A2, MSRA, LTA4H, PPFIA2, TMCO4, KALRN, SCHIP1, EFCAB6, CDHR3, ZFAND4, STYXL1, KMO, CFAP100, ARL8B, SNX25, BCL11A, DPP10, PRKN, KIAA0825, MCC, OR10W1, PPFIA3, BMAL2, GPM6A, CNTN6, ATP7B, SLC25A21, SVIL, FLT4, STX8, GCLC, ESR1, ELAPOR1, POLR3G, SLC24A2, IFT80, ARRB1, PIH1D1, ITGB7, MPDZ, SERAC1, NSD3, FSTL4, PLEKHA6, JAGN1, ANKS1A
